Paper: PMC3386887
Source: Rummagene, which extracts columns of genes from supplementary tables. Genes are given as human symbols even where the study used another organism, and not in the table's order.

Column: 1741-7015-10-56.nxml--Primer; 1741-7015-10-56.pdf-2-Primer
Caption: the manufacturer's instructions. The primers for the target products were designed as in Table **1**  Primers and conditions used for RT-PCRALBCK18CK19AFPβ-actinLPLOPN
Genes (5): AFP ALB KRT19 LPL SPP1
